Paper: PMC4742102
Gene lists read by software from the paper's tables and supplementary files (Rummagene). Names were converted to human gene symbols, whatever the organism studied; row order is not kept.

Column: oncotarget-06-35247-s002.xlsx-IMR32_Haystack-Official_Symbol
Genes (23): EIF4B, TMEM186, MVB12B, ALG10B, ARMCX1, SYCP3, SYS1, RIMS3, GJD3, RNF11, ERC1, PSAPL1, SPANXN1, EDARADD, PLCB3, TIMM44, RFX3, SYNPO2, ZNF706, PATE2, TMC2, PRKAA2, MTERF4

Column: oncotarget-06-35247-s002.xlsx-IMR32_Verification_Screen-Official_Symbol; oncotarget-06-35247-s002.xlsx-IMR5_Verfication_Screen-Official_Symbol; oncotarget-06-35247-s002.xlsx-NB-EB_Verfication_Screen-Official_Symbol; oncotarget-06-35247-s002.xlsx-SK-N-AS_Verification_Screen-Official_Symbol
Genes (212): TRAF1, AURKA, MTMR3, CLK2, RPL4, PSMA1, RIPK2, DHFR, NPEPPS, RPL35, SIM1, MRTO4, CTSD, PPARGC1B, RACGAP1, USP43, CLIC3, PTPRS, PSMD7, CTDSPL, MAP3K8, PHEX, BEX3, CHEK1, CCT4, CKB, PTK6, BECN1, GPR6, CD38, PLK1, KCNIP3, RPL38, MSH5, VEGFB, PRDX2, WDR46, LRRC47, PDK4, AMFR, CD2AP, CNBP, PDE3B, TPD52L3, GRM6, PSMA3, NOP53, RHOU, ETS2, SLC12A9, TAS1R2, SERPINB8, CSNK1D, AURKB, RPL36, GPR137, TNFSF10, SSPN, ACTL6B, LPAR3, PSMB3, LMO2, RRH, NEFH, ACRV1, TFEB, CAMK1D, PSMA2, TLR2, ACVRL1, DTL, BCL2L11, RPA2, ADCY9, PKN1, RBM10, ADAM15, IFNGR1, OPRL1, PPP3R1, MKNK2, XAB2, CAMK1, RAD18, MICA, PSMA7, OR2B11, CDCA8, PPP1R12A, POLA1, DUSP16, PSMC4, DAB2, FBXL19, ABL1, SPANXN1, SCARA3, NCF2, UBA52, PDCD6, PSMD14, CYP4F22, SS18, RPL27, KIF4A, ALX4, NFKBIE, TAB1, FOLR3, PPP1R12B, CNTFR, MLKL, PTH, TNFRSF18, PLEC, STOML2, INSIG1, PCNA, FBXO27, DCC, TUBGCP2, NUP98, SF3A1, BAX, KIF5C, BAG4, GHSR, PSMB4, PSMC5, MRAS, PDE3A, FGFR1, ASPA, SNW1, GUK1, PPP1R7, HTR1F, RPA1, TRPM6, MAT1A, TESMIN, ITGA1, AGO4, KIF11, ENDOV, NUF2, TUBA1B, P2RX2, CYBA, KIF2B, TP53BP1, RPL7A, CARD6, ADGRF1, TUBB2A, GGH, GABRD, NTF3, RNF7, IK, PPP1R2, TIAL1, CDC27, TTK, ULK2, SRPK2, NDC80, GRXCR1, PGLYRP4, BIRC5, TIPIN, STX12, PIK3CA, PDCD4, DHCR24, PRLR, TINAGL1, OCRL, KIF3A, ADAM17, MCHR1, CUL1, PRPF8, TMBIM6, EDNRB, PTGER3, GALR2, RPL10, DNAH11, NMUR2, NRGN, CRHR2, COG1, DMPK, SLIT2, FKBP8, SLAMF1, KIF2C, PSAPL1, CYP11B2, TNFSF8, IFNB1, JAG1, EDF1, CENPN, MAPK3, CAMK4, COPB2, SCGB1A1, MCL1, ANAPC4, RBM8A

Column: oncotarget-06-35247-s002.xlsx-IMR5_Haystack-Official_Symbol
Genes (25): CACNG4, EIF5AL1, ASZ1, ARSI, LCOR, RBM23, TNRC6A, ADM2, BBS9, SYT2, LRRC10, SNAP25, GPX2, ZNF430, ARMCX1, LRRC59, FASN, TTC23, CDK1, ARRDC3, PSAPL1, SPANXN1, RPIA, BTN2A2, IL36R

Column: oncotarget-06-35247-s002.xlsx-NB-EB_Haystack-Official_Symbol
Genes (23): DTNBP1, MPPED2, TNRC6A, B2M, TMEM183A, REG1B, U2AF1L4, LRRC20, EIF4ENIF1, BTN2A1, MAPK8IP1, SPATA2L, TSPAN13, ANKRD30A, DPPA5, SPANXN1, AGMAT, CACNG4, DDR2, TOB1, KLK15, SEC23A, IPO11

Column: oncotarget-06-35247-s002.xlsx-SK-N-AS_Haystack-Official_Symbol
Genes (30): PSAPL1, POLR2L, ASCC2, RPL5, STARD3NL, VWA5A, JMJD6, KCNJ15, PPP1R1C, PDE6B, FAM81A, CPXM2, HSD17B11, SLC7A11, SYN1, TMEM63C, TBC1D8B, MKI67, LCE3C, FHIT, CPSF6, CENPO, WDR43, RAB11FIP3, NRAS, TMEM167B, ZNF148, IQSEC3, RNF139, BMP3
